Paper: PMC6209426
Source: Rummagene, which extracts columns of genes from supplementary tables. Genes are given as human symbols even where the study used another organism, and not in the table's order.

Column: scd.2017.0241.nxml-Table-Gene
Caption: using an MX3005P quantitative polymerase chain reaction (qPCR) system (Stratagene) with primers listed in **Table 1**  Gene and Respective Pair of Primers Used for Quantitative Polymerase Chain ReactionIL-6MCP-1CCL5LCN2IL-8TLR4CSF1-RTNF-α18SGAPDH
Genes (6): CCL2 CCL5 GAPDH IL6 LCN2 TLR4
